Paper: PMC9922317
Source: Rummagene, which extracts columns of genes from supplementary tables. Genes are given as human symbols even where the study used another organism, and not in the table's order.

Column: 41419_2023_Article_5639.nxml--Molecular
Caption: (copper ion, oxidized form), which participate in the enzymatic regulation of cellular physiologic functions [**1**]  Principal modulators of copper metabolismCTR1CPSOD1ATOX1ATP7AATP7BSTEAP
Genes (6): STEAP1, SOD1, ATP7B, CP, ATP7A, ATOX1
